Paper: PMC11188248
Source: Rummagene, which extracts columns of genes from supplementary tables. Genes are given as human symbols even where the study used another organism, and not in the table's order.

Column: 12864_2024_Article_10529.nxml-Table_1-Protein_name
Genes (17): ATG101 ATG13 RB1CC1 ATG7 GABARAPL1 PIK3R4 ATG10 ATG4D ATG3 BECN1 ATG4B ATG12 ATG14 ATG5 WIPI1 ATG9A ULK1
